Paper: PMC6238949
Gene lists read by software from the paper's tables and supplementary files (Rummagene). Names were converted to human gene symbols, whatever the organism studied; row order is not kept.

Column: v1.xml-Table_1-RefSeq_gene
Genes (259): ABCA13, ADGRA3, ADGRG4, ADGRL2, AHSP, AKT1, AKT2, ANKRD17, ANKRD30A, APC, ARHGAP31, ARHGAP5, ARID1A, ARID1B, ARID2, ASB4, ASH1L, ASIC3, ASXL1, ATR, ATRX, AURKC, BABAM1, BAP1, BAZ1B, BBS10, BCOR, BMPER, BRCC3, BRD7, C17orf78, CABIN1, CACNA1B, CACNA2D2, CADPS2, CALHM3, CAND2, CASP8, CCND1, CD163L1, CDC73, CDHR2, CELF2, CELSR1, CEP192, CHD1, CHD2, CHD3, CHD4, CHD5, CHD6, CHD7, CHD8, CHD9, CLIC6, CREBBP, DAXX, DAZAP2, DGKH, DLEC1, DLG5, DNAH5, DNMT1, DNMT3A, DNMT3B, DPYD, EMSY, EP300, EP400, EPX, ERBB2, ETFRF1, EYA1, EZH2, FGFR1, FIGNL1, FMN2, FOXO3, FREM1, FSHR, GATA2, GATA3, GGT1, GH1, H3-3A, HDAC1, HDAC4, HDAC9, HECW1, HMGA1, HMGA2, HNF1A, HRNR, HSPB1, HUWE1, IDH1, IDH2, IER2, IGSF3, IKZF1, IL17B, ITPR2, JAK2, JMJD1C, KATNIP, KCNK15, KDM2A, KDM3A, KDM3B, KDM5A, KDM5B, KDM5C, KDM6A, KMT2A, KMT2C, KMT2E, KNL1, KRAS, LAMA2, LILRA1, LIX1, LRP2, MAML1, MAP2K4, MAP3K1, MAP3K13, MDM2, MDN1, MED12, MEN1, MESP1, MORC3, MRPL37, MTOR, MYB, MYC, NCOR1, NEB, NELL1, NET1, NF1, NIPBL, NLRP2, NOP9, NOS1, NOTCH1, NPM1, NSD1, NUMBL, NUP210, OPRM1, PAM, PAX5, PBRM1, PCDHB11, PDE4DIP, PDGFRL, PGBDF, PGLYRP4, PIK3C2G, PIK3CA, PKD1L1, PLEKHB1, PLIN4, POC5, PPARGC1A, PRDM6, PRKAA2, PRKCA, PRKCB, PRKCQ, PUM2, RALGAPA1, RANBP17, RASA3, RB1, RBL1, RBM44, REST, RIF1, RIPPLY3, RLF, RNF180, RP1L1, RPTN, SALL1, SAMD14, SATL1, SCAMP2, SETD1A, SETD2, SETX, SLC22A5, SLC25A2, SLC37A4, SMAD4, SMARCA1, SMARCA2, SMARCA4, SMARCA5, SMARCB1, SMARCC2, SMARCD1, SMCHD1, SMG5, SPEN, SPHKAP, SRA1, SRCAP, SSH2, ST8SIA5, SUPT3H, SYNE1, SYNE2, TAF1, TAF1L, TASOR, TBX3, TCTN1, TDO2, TEK, TET1, TET2, TICRR, TMEM106C, TMEM131, TMEM144, TMEM37, TPR, TPTE2, TRIM28, TRRAP, TSHZ3, TXNDC2, TYRO3, UBAP2L, UBR5, UGT1A8, USF3, USH2A, UTP14C, UTS2R, VCF2, WDR36, XRN1, ZBTB34, ZNF142, ZNF217, ZNF227, ZNF256, ZNF418, ZNF438, ZNF514, ZNF518B, ZNF558, ZNF570, ZNF703, ZNF764, ZNF850

Column: v1.xml-Table_2-Gene
Genes (66): ABCA13, ADGRL2, ANKRD30A, APC, ARID1A, ASH1L, ATR, BAZ1B, CASP8, CDHR2, CELSR1, CEP192, CHD5, CHD7, CHD8, CHD9, DGKH, DLEC1, DNAH5, DNMT3A, EP400, HECW1, HUWE1, IL17B, ITPR2, KDM5B, KNL1, LAMA2, LRP2, MAP3K1, MDN1, NCOR1, NEB, NELL1, NET1, NIPBL, NOS1, NOTCH1, NUP210, PAX5, PDE4DIP, PIK3C2G, PKD1L1, PLIN4, PUM2, RALGAPA1, RBM44, RIF1, RNF180, SETX, SLC22A5, SMG5, SPHKAP, SUPT3H, SYNE1, SYNE2, TDO2, TET2, TICRR, TMEM131, TPR, UBAP2L, UBR5, USH2A, XRN1, ZNF558
